Source: Rummagene, which extracts columns of genes from supplementary tables. Genes are given as human symbols even where the study used another organism, and not in the table's order.

Genes (121): ACAA2 ACOT9 ACSL3 AKR1B1 BAG2 BCAP31 BCCIP CALB2 CALD1 CALM1 CAMK2D CAVIN2 CD55 CD74 CHMP5 CKB CLIC4 CYB5R3 DCUN1D5 DDB1 DUT EEF2 EIF5 EPS8L2 FKBP5 FSCN1 G6PD GALNT2 GAMT GDI1 GEMIN5 GLTP GPRC5A GSR GSTK1 GSTM3 GSTP1 H1-0 H1-10 H2AC6 H3-7 H4C9 HERC4 HLA-DRA HLA-DRB1 HMGB3 HP1BP3 HSPB1 IARS2 IGFBP7 ITGB4 KPNA2 KRT2 KRT7 KRT8 KRT9 KTN1 LMNA LOXL2 MAGED2 MCAM MCM2 MCM3 MCM4 MCM6 MCM7 METAP2 MPRIP MRPL50 MTA2 MXRA7 MYO6 NASP NIBAN1 OCIAD2 OPTN OSBPL3 PACSIN2 PAWR PC PGRMC1 PLOD1 PSMD10 PSMG1 PSMG3 PTPN12 PYGL RAB23 RB1 RGS10 RRM1 S100A4 S100A6 SCP2 SEC61B SEH1L SERPINB1 SLC25A1 SLC29A1 SLC7A5 SORD SPANXA1 SPANXB1 SQSTM1 SRP54 SRPK1 SUB1 SUN1 TAF15 TAGLN2 TAP2 TBL3 TFRC TMED2 TMED7 TOMM34 TXNRD1 TYMS UAP1 VAPA XPO5
Column: 41467_2024_47987_MOESM5_ESM.xlsx-Differentially_expressed-Symbol

Genes (53): ACSF2 AGR2 ATP5MG BIN3 CD2BP2 CENPV CLUH CPT1A CST4 CTNNB1 DCK DDX20 DDX24 DNAJC5 FAF1 FMR1 GCLM GNAI3 GYS1 HMGA2 HRNR IGFBP4 KRT14 LGMN MAOB MAP7D1 MGST2 MRPL37 MT1X MYO18A NAE1 NEDD8 PELO PFDN1 POLD1 RRP9 SMURF2 SNX9 STAG2 STXBP2 SUPT6H TACC1 TBL1XR1 TCEAL3 TMEM97 TNS3 UBE2T UBE3C UBE4A UBR2 VAC14 VKORC1 WDR44
Column: 41467_2024_47987_MOESM5_ESM.xlsx-Unique_proteins-Symbol

Genes (112): ACAA2 ACSF2 ACSL3 AGR2 AKR1B1 BAG2 BCAP31 BCCIP BIN3 CALB2 CALD1 CALM1 CAMK2D CD2BP2 CD55 CD74 CHMP5 CKB CLIC4 CPT1A CST4 CTNNB1 DCK DCUN1D5 DDB1 DDX20 DDX24 DUT EEF2 EIF5 FAF1 FKBP5 FMR1 FSCN1 G6PD GALNT2 GCLM GEMIN5 GLTP GNAI3 GSR GSTK1 GSTM3 GSTP1 GYS1 H1-0 H1-10 H2AC6 H4C6 HLA-DRA HLA-DRB1 HMGA2 HMGB3 HRNR HSPB1 IARS2 IGFBP4 ITGB4 KPNA2 KRT14 KRT7 KRT8 KTN1 LMNA LOXL2 MCAM MCM2 MCM3 MCM4 MCM6 MCM7 METAP2 MPRIP MRPL37 MYO6 NAE1 NASP NEDD8 OPTN OSBPL3 PACSIN2 PAWR PC PELO PFDN1 PGRMC1 POLD1 PSMD10 PSMG1 RB1 RRM1 RRP9 S100A4 SCP2 SEC61B SEH1L SLC29A1 SNX9 SORD SQSTM1 SRP54 STAG2 STXBP2 SUPT6H TACC1 TBL1XR1 TMED2 TXNRD1 TYMS UBE3C UBE4A VAPA
Column: 41467_2024_47987_MOESM5_ESM.xlsx-Short_interactions_STRING-node1

Genes (115): ACSL3 CALD1 CALM1 CAMK2D CAVIN2 CPT1A CTNNB1 DDB1 DDX24 DUT EEF2 EIF5 FAF1 FMR1 FSCN1 G6PD GAMT GCLM GEMIN5 GNAI3 GSR GSTM3 GSTP1 H1-0 H1-10 H2AC6 H4C6 HLA-DRA HLA-DRB1 HMGA2 HMGB3 HSPB1 IGFBP4 IGFBP7 ITGB4 KPNA2 KRT14 KRT2 KRT7 KRT8 KRT9 LGMN LMNA MCAM MCM2 MCM3 MCM4 MCM6 MCM7 MGST2 MPRIP MRPL50 MT1X MTA2 MYO6 NAE1 NASP NEDD8 OCIAD2 OPTN PACSIN2 PC PFDN1 PGRMC1 PLOD1 POLD1 PSMD10 PSMG1 PSMG3 PYGL RB1 RGS10 RRM1 RRP9 S100A4 S100A6 SCP2 SEC61B SEH1L SIRT7 SLC25A1 SLC29A1 SLC7A5 SMURF2 SNX9 SORD SPANXA1 SQSTM1 SRP54 SRPK1 STAG2 SUN1 SUPT6H TACC1 TAF15 TAGLN2 TAP2 TBL1XR1 TBL3 TFRC TMED2 TMED7 TMEM97 TNS3 TXNRD1 TYMS UAP1 UBE2T UBE3C UBE4A UBR2 VAC14 VAPA WDR44 XPO5
Column: 41467_2024_47987_MOESM5_ESM.xlsx-Short_interactions_STRING-node2

Paper: PMC11055868
